Paper: PMC13769471
Gene lists read by software from the paper's tables and supplementary files (Rummagene). Names were converted to human gene symbols, whatever the organism studied; row order is not kept.

Column: mmc11.xlsx-B-transporters_expressio-Aedes_togoi_gene_symbol
Genes (9): SLC12A2, SLC9A7, SLC9A8, SLC12A1, MMGT1, NIPA2, SLC9A3, SLC9B1, SLC9B2

Column: mmc11.xlsx-E-water_expression-Plotted_gene_symbol; mmc11.xlsx-E-water_expression-Aedes_togoi_gene_symbol
Genes (5): AQP4, AQP11, AQP1, AQP2, AQP3
